Paper: PMC10887812
Gene lists read by software from the paper's tables and supplementary files (Rummagene). Names were converted to human gene symbols, whatever the organism studied; row order is not kept.

Column: foods-13-00563.nxml-Table_1-Primer
Genes (11): CAV3 CCND1 HGF ITGB1 MET MYF5 MYH2 MYH7 MYOD1 MYOG PAX7
